Paper: PMC11935546
Source: Rummagene, which extracts columns of genes from supplementary tables. Genes are given as human symbols even where the study used another organism, and not in the table's order.

Column: JAH3-13-e034132-s001.pdf-3-Unnamed_1
Genes (7): CDC42 ECM1 EMP2 GALNT7 MAP2K2 NPIPA1 TRDN
